Paper: PMC9875546
Source: Rummagene, which extracts columns of genes from supplementary tables. Genes are given as human symbols even where the study used another organism, and not in the table's order.

Column: 12967_2023_Article_3902.nxml--Gene; 12967_2023_3902_MOESM1_ESM.docx-6-Gene
Caption: of 51,688 CNVs were detected and filtered by PennCNV. These CNVs were merged into **2**  Candidate genes for gene over-representation analysesAPCBRCA1CLOCKGRIN3BGSK3BKRT8P38MLIPFMLIPJMLIPKMLIPNMNR3C1PRDM16RNLSMSALL3SLC12A8SSYCP2TMEM259TPH1TPH2
Genes (18): LIPN, TPH2, RNLS, GSK3B, PRDM16, BRCA1, GRIN3B, NR3C1, CLOCK, SALL3, TPH1, SLC12A8, APC, SYCP2, LIPJ, LIPK, TMEM259, LIPF

Column: 12967_2023_3902_MOESM1_ESM.docx-4-Gene
Caption: The cohort enrolled 2232 pregnant women in the first/second trimester between February 20**1**  Additional file 1. Note S1. Parameters for FUMAGWAS analyses. Note S2. Parameters for WebGestalt analyses. Note S3. Parameters for g:profiler analyses. Table S1. Characteristics of selected or not sub-cohort groups in cohort. Table S2. PCs with P value < 0.01 for SNPs/InDels association analyses. Table S3. Markers in linkage disequilibrium with any independent significant markers (r2 ≥ 0.6). Table S4. Genes mapped by positional mapping, eQTL mapping, and chromatin interaction mapping. Table S5. Protein coding genes from MAGMA gene-based analyses with PBon < 0.05. Table S6. CNVRs associated with GDM FDR with p value < 0.05. Table S7. Candidate genes for gene over-representation analyses. Table S8. Gene sets enriched in the Gene Ontology resource by g: Profiler. Table S9. Genome-wide association studies of GDM reported in literatures and the present study. Figure S1. Profile of the study cohort. Figure S2. Strategies of the analyses. Figure S3. The quantile–quantile plot of P values of SNPs/InDels GWAS (λ=1.01)
Genes (12): DMD, LDB2, ANO10, PCSK5, CCDC85C, ARHGAP26, TENM4, SLC12A8, IL1R1, ERBB4, KCNE1, NCKAP5

Column: 12967_2023_3902_MOESM1_ESM.docx-5-Gene
Genes (10): TPH1, SALL3, APC, BRCA1, PRDM16, NR3C1, TPH2, CLOCK, GSK3B, SYCP2
